Gene lists read by software from the paper's tables and supplementary files (Rummagene). Names were converted to human gene symbols, whatever the organism studied; row order is not kept.

Genes (1310): ABCB11, ABRAXAS1, ABTB1, ACACA, ACD, ACP3, ACP5, ACP6, ACSS2, ADAM33, ADAM9, ADAMTSL4, ADCYAP1R1, ADISSP, AFDN, AGA, AGER, AGK, AGTR2, AJAP1, AK2, AKAP8L, AKR7A3, AKT1S1, ALK, ALX4, AMBRA1, AMOTL2, ANK1, ANKHD1, ANTXR2, ANXA13, AP1B1, AP1G1, AP1S2, AP3B1, AP3S1, AP4M1, APBA2, APLP2, APOB, APOBEC3C, APOBEC3G, APOC2, AQP1, AQP4, AQP5, ARF3, ARHGAP19, ARHGAP26, ARHGAP27, ARHGDIB, ARHGEF12, ARHGEF18, ARID1A, ARIH1, ARL2BP, ARNT, ARRB1, ARRB2, ART1, ASAP2, ASB9, ASCC1, ASCL1, ASCL2, ASNS, ATF5, ATF6, ATG7, ATOH1, ATP2B4, ATP6V1B1, ATP6V1F, ATP6V1G1, ATP6V1G2, AVIL, AVPR1B, BAG1, BAP1, BBOX1, BBS2, BCAP29, BCL11A, BCL2L10, BCL2L11, BCL2L13, BCL7A, BEST1, BET1, BEX1, BID, BIK, BLK, BLM, BMAL2, BMPR2, BOC, BRI3, BRME1, BRSK1, BSN, BSPRY, BST1, BTBD1, BUB1, C1S, C1orf216, C2CD2L, C4BPA, C4BPB, CACHD1, CACNA1H, CACNB2, CACNG3, CALB2, CALCOCO1, CALCOCO2, CAMKK1, CAMP, CAND2, CAPN2, CAPN3, CARD10, CARD18, CASK, CASP6, CATSPERT, CBFA2T2, CBFA2T3, CBX5, CBY1, CCDC120, CCDC134, CCDC42, CCDC47, CCDC91, CCL15, CCL16, CCL19, CCL2, CCL20, CCL22, CCL27, CCN5, CCNC, CCNE1, CCNE2, CCNL2, CCNO, CCR1, CCR3, CCR8, CCT2, CCT3, CD1B, CD1E, CD24, CD48, CD5L, CD70, CD79A, CD96, CDC14A, CDC20, CDC23, CDC37, CDC42SE1, CDC73, CDCP1, CDH18, CDH19, CDH7, CDK16, CDK4, CDK5RAP2, CDK5RAP3, CDK7, CDKN2A, CDKN2D, CDKN3, CDYL, CELA1, CELSR3, CENPA, CENPF, CENPK, CEP135, CEP43, CEP63, CEP70, CETN3, CFAP206, CFD, CFH, CFTR, CHAF1B, CHCHD3, CHEK1, CHFR, CHRNA4, CHRNB1, CHST1, CHST15, CIAO1, CIAPIN1, CIC, CIDEA, CIDEB, CITED4, CKAP4, CLASP2, CLCF1, CLEC3B, CLEC4A, CLEC5A, CLIP1, CLK1, CLK2, CLOCK, CLPB, CMKLR2, CNGB1, CNKSR3, CNOT3, CNOT7, COG2, COL10A1, COL2A1, COL3A1, COL7A1, COMMD8, COPS7B, COPS8, CORO2A, CORT, COTL1, COX4I1, COX5B, CPN2, CRHBP, CRHR1, CRX, CSK, CSPG5, CSRP3, CTCF, CTNNA1, CTNNA2, CTR9, CTSA, CTSG, CTTNBP2, CUL5, CXCL11, CXCL2, CXCL9, CXCR3, CXXC1, CXXC5, CYFIP2, CYP2E1, DAG1, DAGLB, DAP, DAPK2, DBF4, DBI, DCK, DCLRE1C, DCTN5, DCUN1D1, DDB2, DDX11, DDX18, DDX19B, DDX3Y, DEFB1, DEFB103A, DGKZ, DHRS7B, DHX16, DHX58, DIO2, DIP2A, DKK3, DMAP1, DMTF1, DMWD, DNAJB11, DNAJB2, DNAJC5, DNALI1, DNER, DNTTIP1, DOCK7, DOK3, DPF1, DPH1, DPM3, DPP7, DPYS, DPYSL2, DPYSL5, DRC9, DRD4, DRD5, DSCAML1, DSP, DUSP5, DYNLRB1, DYNLT3, DYSF, DZIP1, DZIP3, E2F5, EAPP, EBI3, ECHS1, EDEM1, EDN1, EEF1E1, EEF1G, EFCAB6, EFNA3, EFNA5, EFNB3, EHD3, EHHADH, EIF1, EIF1AY, EIF2B2, EIF3C, EIF3G, EIF4B, ELAVL4, ELL2, ELMO1, EMB, EME1, EMILIN2, EML4, EN1, ENGASE, ENO2, EPHA8, ERC1, ERCC3, ERMAP, ERN1, ESM1, ETF1, ETNK2, ETV4, ETV6, EYA3, FA2H, FABP1, FADD, FAF1, FAM107B, FAM156A, FAM76B, FANCF, FASN, FBP2, FBXL12, FBXO21, FBXO3, FBXO30, FBXO32, FBXO6, FBXW11, FCGR3A, FDPS, FDX1, FER, FERMT3, FGF10, FGF12, FGFRL1, FHL2, FLNC, FLT3LG, FNBP1, FNDC5, FOXC1, FOXO4, FRAT1, FYRD1, G2E3, GABPB1, GABRB3, GAD1, GALNT1, GALNT10, GALNT12, GALNT6, GALT, GAS2, GAS6, GATA1, GCG, GDF5, GDF6, GDF7, GEMIN7, GFER, GFRA2, GGT1, GJA1, GJB1, GJB2, GJB6, GJC1, GMCL1, GMNN, GNA11, GNAI1, GNB4, GNG12, GNG2, GNG5, GNL3L, GNMT, GNRHR, GOLGA2, GP6, GP9, GPM6A, GPR135, GPR143, GPR37, GPRIN2, GPSM1, GRB2, GRIA4, GRIK4, GRIK5, GRIN2A, GRK2, GRK3, GRK4, GRK6, GSC2, GSTM2, GUCA2B, GULP1, GYG1, H2AC25, HACL2, HBEGF, HBP1, HCFC1, HCFC2, HCK, HDGF, HERC2, HEXB, HEXD, HGF, HGFAC, HIC1, HIVEP2, HIVEP3, HLA-DMB, HLA-DOB, HLA-DPA1, HLA-DRB3, HLA-DRB4, HLTF, HM13, HNRNPA2B1, HOMER1, HOMEZ, HOXA7, HOXB1, HOXB13, HOXB9, HOXC4, HOXD10, HPF1, HR, HSPB3, HSPD1, HSPH1, HTR1D, HTR2C, HTR6, HTT, HUS1B, IAPP, IARS1, ID1, IDH3A, IDH3B, IDO1, IFI16, IFIT5, IFITM1, IFNAR2, IFNW1, IGF1, IGHMBP2, IGLL1, IKZF4, IL12RB2, IL13, IL13RA1, IL13RA2, IL16, IL21R, IL22, IL32, IL33, IL3RA, IL9, ILF3, INSC, INTS1, INTS10, IPCEF1, IPO11, IPO13, IPO7, IRAK1BP1, IRAK3, IREB2, IRF2BP2, IRF4, IRF9, ISG20L2, ITGA10, ITGA5, ITGA9, ITGB1, ITGB1BP2, ITM2C, ITSN1, IVNS1ABP, JAG1, JAKMIP2, JAM3, JMJD1C, KANK1, KATNB1, KCNA1, KCNA2, KCNA3, KCNA5, KCNAB1, KCNG2, KCNG3, KCNIP2, KCNJ1, KCNJ2, KCNMB1, KCNN4, KCNQ3, KCNS3, KCNV1, KCNV2, KCTD4, KDM5D, KEL, KHDRBS3, KIF2A, KIF3C, KIFC3, KIR2DL3, KIR2DS2, KIRREL3, KISS1, KLF16, KLHL12, KLK1, KLK10, KLK2, KLK5, KPNA4, KPNA5, KPNA6, KRT8, KRTAP3-2, KTN1, LAMA3, LAMB1, LAMC2, LBP, LBR, LDB3, LDHD, LDLR, LEF1, LGALS8, LGI1, LHCGR, LIG4, LILRB2, LIMD1, LIME1, LMO7, LMX1A, LMX1B, LOX, LOXL3, LPAR1, LPAR2, LPAR3, LRCH4, LRP3, LRP6, LRRC4C, LRRC59, LRRFIP1, LRRFIP2, LSM14B, LTA, LTB4R, LTF, LY9, LYPLA2, M6PR, MACROH2A1, MAFK, MAGEB18, MAGEC1, MAGED1, MAGEH1, MAGOHB, MAP3K12, MAP3K2, MAP3K5, MAP3K6, MAP3K7, MAP3K9, MAPK4, MAPK8IP3, MAPKAPK2, MAPKBP1, MAST3, MATK, MBIP, MCM10, MCM5, MCOLN1, MED13L, MED24, MED29, MED7, MEGF10, MEN1, MEP1B, METAP2, METTL1, METTL2B, MFN2, MFRP, MGAM, MGAT1, MGP, MIP, MITD1, MLF1, MLX, MLXIP, MMP10, MMP12, MMP19, MMP24, MMP7, MNS1, MNT, MOGS, MON1A, MOS, MPHOSPH8, MPO, MRFAP1, MRPS31, MRPS6, MRTFB, MS4A1, MSC, MSH3, MSH4, MSH6, MTA3, MTHFR, MTMR9, MUL1, MUTYH, MVK, MX1, MYB, MYBL1, MYG1, MYH1, MYH11, MYL12A, MYLIP, MYO10, MYO3A, MYO5B, MYT1, NAPA, NAV2, NCOA4, NCOA5, NDC80, NDE1, NDRG1, NDUFV1, NECAB2, NECAB3, NECAP1, NEDD9, NEK11, NEK9, NEUROD1, NEUROD6, NEUROG1, NF1, NFAM1, NFATC2IP, NFE2L2, NFIC, NFKB1, NFYA, NFYB, NHERF2, NHLH2, NIPBL, NKTR, NKX2-1, NLE1, NLGN1, NLRP3, NMBR, NME5, NOB1, NOL11, NOP2, NOSTRIN, NOVA1, NOXA1, NOXO1, NPHP4, NPNT, NPPB, NPR3, NPY5R, NR0B1, NR1H3, NR2C2AP, NR2E3, NR4A3, NR6A1, NRK, NRL, NSFL1C, NTNG2, NUDT10, NUF2, NUFIP1, NUMB, NUP155, NUP50, NUP62, NXF1, NXPH1, OAZ2, OCRL, OMP, OPHN1, ORMDL3, OSCAR, OSM, OTUB2, OTUD7B, P2RX7, PAIP2B, PAK1IP1, PAK3, PAK6, PALB2, PARG, PARN, PARP4, PAX5, PAX6, PCBP2, PCDH7, PCDHA4, PCGF6, PCNP, PCP4, PCSK1N, PDCD6, PDE3B, PDE6H, PDGFB, PDGFRA, PDHA2, PDHB, PDHX, PDIA4, PDIA5, PDLIM3, PDLIM5, PEA15, PEBP4, PER3, PEX12, PEX13, PEX14, PFDN1, PFKM, PGLS, PHACTR4, PHEX, PHF10, PHF12, PHF23, PHKA1, PHKA2, PHKG2, PHYH, PI4K2A, PIGA, PIGU, PIK3C3, PIK3CD, PIK3R3, PILRB, PIN1, PIP5K1B, PITPNC1, PIWIL2, PKD2L1, PKIA, PKN1, PKN2, PKP4, PLA2G1B, PLEK, PLEKHB2, PMAIP1, PMM1, PNKD, POLR1C, POLR2B, POLR3C, POMC, POR, POU4F1, PPARGC1B, PPP1R11, PPP3CB, PPP3CC, PPRC1, PPY, PQBP1, PRDM1, PRDX2, PRDX3, PRDX5, PRELP, PREX2, PRKAB1, PRKACA, PRKAR1B, PRKCB, PRKCE, PRKD3, PRKDC, PRKG1, PRKRIP1, PRKX, PRLH, PRMT2IP, PROP1, PROS1, PROZ, PRPH2, PRPSAP1, PRRX2, PSG5, PSMA7, PSMD6, PTAFR, PTBP1, PTH2, PTPN14, PTPN5, PTPRCAP, PTPRN, PTPRS, PTX3, PURB, PYDC2, PYGO2, QKI, RAB11A, RAB11B, RAB1B, RAB27B, RAB33A, RAB33B, RAB3IP, RABAC1, RABGGTA, RABGGTB, RAD54B, RAD9A, RAG1, RAI2, RALA, RANBP9, RANGRF, RAP1GDS1, RASGRP2, RASIP1, RASSF7, RASSF8, RASSF9, RB1, RBBP9, RBCK1, RBM10, RBM19, RBM5, RBMX, RCAN1, RCAN2, RDX, RECK, REPS1, REST, REX1BD, RFXAP, RGL2, RGL4, RGN, RGS4, RHBDL2, RHOB, RHOD, RHOU, RHPN2, RIC8B, RICTOR, RNF11, RNF126, RNF183, RNF2, RNGTT, RNPEP, ROBO2, ROPN1L, ROR2, RORB, RPA2, RPA3, RPL13A, RPL15, RPL23A, RPL26, RPL28, RPL3, RPL36, RPL38, RPL5, RPL7A, RPS19, RPS2, RPS20, RPS26, RPS27A, RPS3A, RPS6, RPS6KB1, RPS6KC1, RPS8, RRAGB, RRAGC, RRAGD, RRAS, RRM2B, RRP8, RSL24D1, RTKN, RTN1, RUNX1, RUSC1, RUSC2, S100A12, S100A9, S100Z, SAA2, SACS, SAE1, SAP30BP, SAT1, SAT2, SBF1, SCEL, SCG3, SCG5, SCGB1A1, SCIN, SCLT1, SCN5A, SCN8A, SCP2, SDC3, SDHAF2, SEC13, SEC14L2, SEC16A, SEC24D, SEC62, SECISBP2, SELPLG, SEMG2, SENP6, SENP8, SERPINA4, SERTAD1, SF3A2, SF3A3, SF3B2, SF3B4, SFMBT1, SFTPA2, SGCE, SGMS1, SH2D4A, SH3RF3, SHANK2, SHC4, SHE, SHOX, SIGLEC10, SIK3, SIM2, SIRT2, SIRT7, SIX5, SKA1, SKP1, SLA2, SLAMF7, SLC1A3, SLC1A5, SLC1A6, SLC22A12, SLC22A3, SLC25A11, SLC25A36, SLC25A38, SLC2A1, SLC30A3, SLC35E1, SLC5A7, SLC6A1, SLC7A11, SLC7A5, SLC9A5, SLCO3A1, SLPI, SMC2, SMG1, SMG6, SNCA, SNRPD1, SNTB2, SNX27, SNX33, SOBP, SOFU1, SOHLH2, SOX30, SPDEF, SPEN, SPHKAP, SPI1, SPIB, SPINK7, SPOP, SPRED2, SPRY2, SPTA1, SPTB, SREBF2, SRGAP2, SRPRB, SRRT, SSH3, SSPN, ST14, ST3GAL3, ST8SIA2, ST8SIA3, ST8SIA4, STAP2, STARD13, STAT2, STATH, STBD1, STIM2, STOML3, STRN4, STX11, STXBP2, STXBP3, SUCLA2, SUFU, SULT2B1, SUPT5H, SYNE1, SYT13, SYT4, SYT6, SYT7, TACC1, TAF1D, TBC1D25, TBC1D4, TBC1D8, TBL1X, TBR1, TBX19, TCERG1, TCHP, TCL1A, TDRD7, TEAD4, TEK, TELO2, TENT5A, TENT5B, TERF2IP, TESK1, TFAP2A, TFCP2, TFE3, TFG, TGFB3, TGFBI, TGFBR3, TGIF2, THAP11, TIE1, TIMM13, TIMP3, TLE2, TLE3, TLE4, TLR3, TLR4, TLR7, TLR8, TMED1, TMEM132A, TMEM147, TMEM62, TMEM70, TMOD1, TMPO, TMPRSS3, TMSB4Y, TNFRSF10C, TNFRSF14, TNFRSF18, TNFRSF4, TNFRSF8, TNFSF8, TNIP2, TNK2, TNKS2, TNNI1, TNNI2, TNNT1, TOMM22, TOMM7, TP73, TPBG, TPM2, TRAF5, TRAK1, TRAK2, TRAP1, TREX2, TRIB3, TRIM21, TRIM23, TRIM38, TRIM69, TRIP13, TRIP6, TRPM7, TRPS1, TRPT1, TRPV2, TSC22D1, TSHB, TSNAX, TSPAN7, TSPYL2, TSPYL4, TSSK4, TTN, TUBA1B, TUBB1, TUBGCP2, TUFM, TULP2, TWIST1, TXLNA, TXLNB, TXNDC9, TYR, UBA3, UBA7, UBAC1, UBE2E2, UBE2K, UBE2R2, UBE2V1, UBE3C, UBQLN2, UBR4, UBXN2B, UCHL1, UGCG, UGDH, UIMC1, ULBP1, ULBP3, URM1, USH1C, USH2A, USP10, USP33, USP39, USP54, UXS1, UXT, VAMP3, VDAC2, VDAC3, VPS13D, VPS35, VPS37A, WASHC3, WBP1, WDR5, WDR74, WIPF3, WNT2, WNT3, WRN, WT1, WWTR1, XAF1, XAGE2, XBP1, XCL2, XK, XPNPEP1, XPO4, XRCC1, XRCC6, YES1, YIF1A, YME1L1, YTHDC1, ZBTB16, ZBTB2, ZBTB25, ZCCHC14, ZCCHC17, ZDHHC23, ZEB1, ZFP36L1, ZIC1, ZMYND8, ZNF10, ZNF142, ZNF174, ZNF287, ZNF329, ZNF337, ZNF346, ZNF384, ZNF398, ZNF426, ZNF580, ZNF598, ZNF609, ZNF638, ZNF653, ZNF655, ZNF675, ZNF689, ZNF821, ZRANB1, ZW10, ZZEF1
Column: 12859_2017_1969_MOESM2_ESM.xls-Sheet1-Unnamed_7
Caption: Table 3. The precision, recall and F-measure of CPL algorithm based on RGFSN are 0.3**2**  PredictedComplex.xls is the prediction results of CPL algorithm based on RGFSN. (XLS 622 kb)

Genes (1124): ABCA4, ABCC2, ABCD3, ABI1, ABI3, ABL2, ACCS, ACIN1, ACOT7, ACP1, ACP5, ACTR3, ADAM17, ADCY10, ADCY5, ADCYAP1, ADISSP, ADORA1, ADPGK, ADPRS, ADRA1A, ADRA2A, AFDN, AFG3L2, AGK, AGTRAP, AHDC1, AK5, AKAP13, AKAP3, AKAP6, ALAS2, ALDOC, ALPP, ALX4, AMBRA1, AMN, ANK2, ANKRD1, ANKRD12, ANKRD7, ANKS4B, ANP32A, ANPEP, AP1S1, AP2M1, AP3S2, APC, APEH, APEX1, APH1B, APIP, APLP2, APOBEC3G, APPL1, AQP4, AQP5, ARF1, ARHGAP15, ARHGAP19, ARHGAP24, ARHGAP26, ARHGAP8, ARHGEF11, ARHGEF9, ARID1A, ARID3B, ARL3, ARMCX2, ARPC4, ARPC5L, ART1, ARVCF, ASCC1, ASCL3, ASCL4, ASF1A, ATF2, ATF7IP2, ATG3, ATN1, ATP1A2, ATP5MK, ATP6V1B1, ATP7B, ATRX, AUP1, AURKA, AURKAIP1, AXIN2, AXL, AZU1, BAAT, BAG2, BBOX1, BCAM, BCAP31, BCCIP, BCL2L11, BICD2, BIK, BLOC1S2, BMAL1, BMAL2, BMP7, BMP8B, BMPR1A, BNIP1, BRWD1, BSN, BTBD1, BTBD3, BTK, C1QBP, C1QTNF5, C8A, C8G, CA6, CACNA1D, CACNB1, CACNB4, CACNG2, CAD, CAMK2A, CAMKV, CAP1, CARD11, CARD6, CASK, CBFA2T2, CBFB, CBY2, CC2D1A, CCDC112, CCDC141, CCHCR1, CCL26, CCNA1, CCNA2, CCND2, CCNE1, CCNG2, CCNO, CCR8, CCR9, CCS, CCT3, CD163, CD1A, CD226, CD2AP, CD47, CD63, CD70, CD81, CD82, CD84, CDC16, CDC25B, CDC37, CDC37L1, CDH19, CDH23, CDHR2, CDK10, CDYL, CENPA, CEP250, CEP43, CEP55, CEP70, CETN3, CFHR3, CFHR4, CFI, CHCHD3, CHD9, CHIC2, CHLSN, CHMP1B, CHMP7, CHRNA5, CHRNE, CHST15, CIAO1, CIAPIN1, CIB2, CIC, CKB, CLDN2, CLEC2D, CLEC5A, CLIC6, CLK2, CLK4, CLNK, CMA1, CMKLR2, CNN2, CNOT4, COL3A1, COL4A6, COLQ, COMMD7, CORO1A, CORT, COX5B, CPAP, CPS1, CPSF1, CPSF6, CRB3, CRCP, CRCT1, CRX, CSK, CSN1S1, CSPG5, CSRP3, CSTA, CSTF2T, CTDSP2, CTNNBL1, CTRL, CTSA, CTSF, CTTNBP2, CUL3, CUX1, CWC22, CXADR, CXCR1, CYB5R2, CYFIP1, CYP2C9, CYP2E1, DAB2, DAGLB, DAP3, DAPK3, DCAF1, DCK, DCLRE1A, DCTN1, DCTN3, DCUN1D1, DCX, DDIT4, DDO, DDX1, DDX24, DDX3Y, DDX4, DDX42, DEDD2, DEK, DGKH, DHPS, DHRS7B, DIP2A, DISC1, DKK3, DLD, DMAP1, DMXL2, DNAJC10, DNAJC30, DNASE1, DNTTIP1, DOCK10, DOK2, DPCD, DPH1, DPH3, DPM3, DPPA4, DPYS, DPYSL2, DPYSL3, DRG1, DSC1, DUSP10, DUSP11, DUSP6, DYNLRB1, DYRK2, ECM1, EDEM2, EDIL3, EDNRA, EFNA4, EHHADH, EIF1, EIF2B4, EIF4B, EIF4EBP3, EIF5B, ELANE, ELK3, ELK4, ELMO2, ELOC, ELSPBP1, EMILIN2, EN1, ENGASE, ENO2, ENOX1, EOLA1, EPB42, EPC1, EPHX2, EPM2AIP1, EPRS1, EPS15L1, ERC2, ERCC1, ERCC8, ERP44, ESM1, ESRRG, ESYT2, ETNK2, ETV1, ETV3, EVI5L, EXOC8, EXOSC5, FAF2, FAM135B, FANCA, FANCG, FBP2, FBXL4, FBXL6, FBXL8, FBXO3, FBXO8, FBXW8, FCER1G, FCGR3A, FCGRT, FDPS, FES, FGB, FHL2, FHL5, FNTB, FOLR1, FOSB, FOXA1, FOXJ3, FOXO3, FOXP4, FRMD5, FSD1, FTH1, FTL, FUBP1, FURIN, FZD4, GABBR2, GALNT6, GALR1, GAN, GATA1, GATA2, GCA, GCH1, GDF9, GGA1, GGA2, GGA3, GH2, GHRHR, GHSR, GIPC1, GJB2, GKAP1, GLDC, GLI3, GMEB2, GNB4, GNG12, GNG3, GNGT1, GNGT2, GNPAT, GOLGA2, GOLM1, GP9, GPHN, GPM6A, GPR135, GPR143, GPR151, GPSM2, GRB14, GRIK5, GRIN1, GRIN2B, GRIPAP1, GRK2, GRK5, GRK6, GRM8, GRPR, GTF2H1, GTF2H4, GTF2H5, GTF3C1, GUCY1A1, GUCY2C, GYG1, GYG2, GYS1, GZMB, H2BC26, H3C1, HAUS1, HBA1, HCFC2, HDAC4, HDAC5, HDDC3, HERC1, HERC2, HERC3, HHEX, HIF1AN, HINT1, HJURP, HK1, HLA-DQA1, HNF4G, HNRNPA0, HNRNPA1, HOMER3, HOOK1, HOOK3, HOXB8, HOXC9, HOXD10, HOXD13, HS1BP3, HSBP1, HSD17B4, HSPA14, HSPD1, HYI, IFNA8, IFNW1, IFT172, IFT88, IGHMBP2, IL11, IL13, IL13RA1, IL13RA2, IL1RAP, IL1RAPL1, IL2, IL3RA, IL6R, INCA1, INHBC, INSC, INTS1, IQCN, IREB2, IRF5, ISL1, ISOC2, ITFG2, ITGA2, ITGA6, ITGB5, ITIH3, ITPKA, ITPKB, ITPR3, IVNS1ABP, IWS1, JAK1, JUNB, KALRN, KCNIP2, KCNIP3, KCNIP4, KCNJ12, KCNJ3, KCNK9, KCNQ1, KCNQ2, KCNQ3, KCNS3, KCNV1, KCTD3, KCTD4, KDELR1, KIF3C, KIR2DS1, KIR2DS2, KLHL20, KLK3, KLK6, KNTC1, KPNA3, KPNA4, KRAS, KRT10, KRT14, KRT2, KY, LAMA1, LAMA2, LAMB1, LCT, LEMD3, LENG1, LEO1, LFNG, LHCGR, LIF, LIG4, LIN9, LOX, LOXL4, LPAR1, LPAR3, LRFN1, LRP2BP, LRPPRC, LY9, LYZ, M6PR, MAGEB18, MAGEE1, MAGOHB, MALL, MALT1, MAN1C1, MAP3K13, MAP3K7, MAPK1IP1L, MATK, MBD1, MC5R, MCF2L, MCM10, MCM4, MCOLN1, MDH1, MDK, MED23, MED25, MED30, MED7, MEGF10, MEGF11, MEIS3, MEN1, MFAP2, MFAP5, MGLL, MID1IP1, MIS12, MITD1, MKS1, MLF1, MLH1, MLLT1, MLLT3, MLST8, MLXIPL, MMP1, MMP20, MOAP1, MPDU1, MRTFA, MS4A1, MSTN, MSX2, MT-ND2, MT1H, MTF1, MTMR7, MTR, MUS81, MXD1, MXD3, MXI1, MYBL1, MYBL2, MYCBP2, MYCBPAP, MYH11, MYH13, MYH7, MYH9, MYO10, MYO18A, MYO1F, MYOM1, MYOT, MYPOP, MYT1, MZF1, NASP, NBEA, NCAPD2, NCAPD3, NCR3, NCS1, NDEL1, NDUFA1, NDUFAF1, NDUFS6, NDUFV2, NEDD4L, NEK11, NEU4, NEUROD1, NEUROD6, NFATC4, NFE2L3, NFIB, NFRKB, NFYB, NFYC, NKTR, NKX2-1, NKX2-5, NLE1, NLGN4X, NME2, NMT1, NOMO1, NONO, NPR2, NPTX1, NPY2R, NRIP2, NSFL1C, NTN4, NTSR2, NUDT10, NUFIP2, NUMA1, NUMBL, NUP107, NUP155, NUP214, NUP42, NUP85, NXPH1, OAZ2, OCM2, OFD1, OLFM2, OLIG2, ORMDL3, OS9, OSBP2, OSTM1, OTX2, P2RY1, PA2G4, PACSIN2, PAFAH1B1, PAIP1, PAIP2B, PAK1, PALLD, PARD3B, PARVB, PATZ1, PAX5, PAX9, PCBD2, PCDH7, PCGF1, PCLO, PCOLCE, PDE4D, PDHX, PDILT, PDYN, PDZK1IP1, PEX11B, PEX12, PEX2, PEX3, PEX5, PEX7, PFKP, PFN2, PGK1, PHF10, PHF21A, PHGDH, PHKA1, PHLDA1, PHLDB2, PHPT1, PHYH, PIGC, PIGQ, PIGR, PIKFYVE, PIP5K1A, PIPOX, PISD, PKD1, PLA2G1B, PLA2G2A, PLCL2, PLEKHG4, PLIN2, PLS3, PLSCR3, PMAIP1, PMEPA1, PMM1, PMP22, PNKP, POLM, POLR1H, POLR3D, POP1, POU2F3, POU3F3, PPCDC, PPM1B, PPP1R1A, PPP2R5E, PPP4C, PPRC1, PRDM1, PRDM16, PRIM1, PRKAB1, PRKX, PRLR, PRMT2, PRPF19, PRPF4, PRRX1, PRRX2, PRUNE2, PSG1, PSG3, PSIP1, PSMB4, PSMC3, PSMD5, PSMD9, PSORS1C2, PTBP2, PTH1R, PTH2, PTP4A1, PTPN5, PTPRN, PTRH2, PTX3, PUM1, PYDC2, PYGM, QTRT1, RAB11A, RAB11B, RAB14, RAB15, RAB1B, RAB40C, RABGGTA, RAD17, RAD18, RAD54L, RAD54L2, RADIL, RAG2, RALGDS, RAMP1, RAN, RANBP1, RANGAP1, RAPGEF4, RAPGEF5, RASGEF1C, RASGRP3, RASSF5, RASSF8, RASSF9, RBMX, RBP2, RCC1, RCN2, RCN3, RDH5, RECQL, REPS1, REST, RFK, RFX2, RGL1, RGN, RGS1, RGS10, RGS20, RHEB, RHOC, RHOXF2, RHPN2, RIC8B, RILPL2, RIOK1, RIOX2, RNF183, RNGTT, RNH1, ROCK2, ROM1, ROPN1L, ROR2, RORA, RORC, RPA1, RPGRIP1, RPIA, RPL10, RPL31, RPL38, RPLP2, RPN1, RPS11, RPS15A, RPS16, RPS19, RPS26, RPS28, RPS3A, RPS8, RPTOR, RRAD, RRAGC, RRAGD, RRN3, RSBN1, RTKN, RTN1, RUNDC3A, RUSC2, S100A9, S1PR5, SAA2, SAFB2, SAG, SARNP, SARS2, SCAP, SCARF2, SCN10A, SCN3B, SCN4B, SCOC, SCRIB, SEC14L1, SEC16A, SEC16B, SELL, SEMA4D, SEMG2, SENP1, SENP6, SERPINA3, SERPINB4, SERPIND1, SERPINI1, SESN1, SESN2, SF3A1, SFN, SGMS1, SGTB, SH2D4A, SHANK3, SHD, SHE, SHF, SIAH2, SIM2, SIRT2, SIRT3, SIRT7, SIX4, SKA2, SKAP2, SKIC2, SKIC3, SLA, SLAMF7, SLC16A1, SLC1A3, SLC22A11, SLC25A3, SLC25A34, SLC25A38, SLC35A2, SLC35E1, SLC39A2, SLC7A10, SLC7A11, SLC7A5, SLC9A3, SLIT1, SLIT3, SLN, SMARCA5, SMC1A, SMC2, SMCP, SMG1, SMYD1, SNAPIN, SNRNP40, SNRPD1, SNRPD2, SNW1, SNX17, SNX3, SOBP, SOD3, SORCS1, SOX17, SOX4, SOX5, SOX7, SP110, SPA17, SPAG1, SPAG7, SPATA2, SPEN, SPI1, SPINK7, SPRY1, SPTBN1, SQSTM1, SRA1, SRC, SREBF2, SRRM1, SSNA1, SSPN, SSR1, SSR4, ST3GAL3, ST6GALNAC6, STAG2, STARD9, STAT4, STAT6, STK17B, STOML3, STRADA, STRBP, STRN, STX11, STXBP4, SUCLA2, SUGT1, SULT2B1, SV2A, SYCP3, SYNCRIP, SYP, SYT2, TACR1, TAF7L, TAF8, TAX1BP3, TBCD, TBP, TCP10L, TERT, TFF1, TFR2, TGFB2, TGFB3, TGIF1, TH, THRAP3, TIFA, TIMM23, TIMM44, TIMP1, TIMP2, TIMP3, TINAG, TJP2, TKT, TLCD3A, TLE3, TLR3, TLR7, TLX1, TLX3, TMEM132A, TMEM161A, TMEM62, TMPRSS3, TMSB10, TNFRSF10C, TNFRSF12A, TNFRSF14, TNFRSF17, TNFSF12, TNFSF18, TNIP2, TNRC6B, TOP2B, TP53I3, TPM4, TRADD, TRAF3, TRAF3IP3, TRAF5, TRAF7, TRAM2, TRAP1, TRAPPC6A, TRAT1, TRIB3, TRIM11, TRIM3, TRIM39, TRIM5, TRIP6, TRPV6, TSHB, TSKS, TSLP, TSNAX, TSPAN15, TTC17, TTC28, TTN, TULP2, TWIST2, TXNDC9, TXNRD1, TXNRD2, UBASH3B, UBE2B, UBE2E2, UBE2O, UBE2Q1, UBE2R2, UBE3C, UBL5, UBOX5, UBQLN4, UBR2, UCHL3, UCP1, UGGT2, UNG, UQCRFS1, UQCRQ, URGCP, UROS, USO1, USP18, USP33, USP4, UXT, VANGL2, VARS1, VDAC1, VEGFB, VIPR1, VPS16, VPS37B, VPS4A, VPS4B, WBP1, WBP2, WDR24, WFDC2, WIPF2, WIPI1, WNT7A, WSB2, XCL1, XRCC1, XRCC6, YIF1A, YLPM1, YTHDC1, ZCCHC14, ZCCHC8, ZEB2, ZFAND2B, ZFP2, ZFP91, ZIC2, ZNF142, ZNF148, ZNF329, ZNF335, ZNF382, ZNF408, ZNF496, ZNF587, ZNF639, ZNF653, ZNF655, ZNF821, ZRANB1, ZRSR2, ZSCAN20, ZSCAN21
Column: 12859_2017_1969_MOESM2_ESM.xls-Sheet1-Unnamed_8
Caption: Table 3. The precision, recall and F-measure of CPL algorithm based on RGFSN are 0.3**2**  PredictedComplex.xls is the prediction results of CPL algorithm based on RGFSN. (XLS 622 kb)

Genes (1058): AASDHPPT, ABCB4, ABCC9, ABCD2, ABCD3, ABI3BP, ACACA, ACE, ACP1, ACTN3, ACTR1B, ACTR2, ACVR1, ACVR2A, ADCY10, ADCY6, ADCYAP1, ADD3, ADH5, ADRA1D, ADRA2B, AFAP1L2, AFF1, AGRP, AHDC1, AHNAK, AHR, AHSG, AICDA, AIRE, AJAP1, AKAP12, AKT2, ALAS2, ALOX12, ALOX12B, ALPP, ALX1, AMH, AMN, AMOT, ANK1, ANK3, ANKRD6, ANKS4B, ANXA3, AOX1, AP3B2, AP3M1, AP3S1, APBA3, APBB1IP, APC, APOD, AQP3, AQP4, ARHGAP21, ARHGAP26, ARHGAP4, ARHGAP5, ARHGAP9, ARHGDIB, ARHGEF10L, ARHGEF15, ARL11, ARL5A, ARNT, ASAH1, ASAP3, ASCC1, ASCL1, ASGR1, ASGR2, ATAD5, ATF1, ATF7IP2, ATG3, ATP23, ATP5F1C, AURKA, B2M, BANP, BAP1, BATF, BBOX1, BCAM, BCAP31, BCAR3, BCL2L12, BCS1L, BDNF, BEX2, BFSP2, BMP15, BMP6, BMPER, BOC, BOLL, BRD4, BRSK1, BTBD1, C8B, C8G, CA4, CA9, CABIN1, CABYR, CACNA1C, CACNA1E, CACNB4, CALB2, CALR, CAMK2B, CAMK2D, CAMK2N1, CAMKV, CAND2, CANX, CAPN3, CARD11, CARD18, CASP2, CASP6, CASP9, CASQ2, CAT, CBX4, CCDC42, CCHCR1, CCL13, CCL22, CCL25, CCL26, CCL7, CCN5, CCNA1, CCNB3, CCNF, CCNG1, CCR6, CCR8, CCS, CCT2, CCT3, CCT4, CD14, CD151, CD163, CD22, CD28, CD2BP2, CD36, CD5, CD5L, CD84, CDC16, CDC20, CDC34, CDC37, CDCA3, CDH4, CDK10, CDK13, CDK5RAP3, CEP192, CEP70, CETN1, CETP, CFAP206, CFAP263, CFAP68, CGGBP1, CHEK1, CHFR, CHMP1B, CHN2, CHRD, CHRDL1, CHRM2, CHRM3, CHRNA2, CHRNA5, CHRNB2, CIB1, CIDEB, CIRSR, CITED1, CKB, CLASP2, CLEC11A, CLEC4F, CLIC3, CLK2, CLNK, CLP1, CNKSR3, CNOT4, CNOT7, CNP, CNPY4, COG3, COL1A1, COL5A1, COL7A1, COL9A1, COMMD10, COMMD7, COMMD8, COMT, COPB2, COQ6, COX5A, CPEB1, CPSF4, CPSF6, CRADD, CRB2, CREB3L1, CSN3, CSTA, CSTF1, CTSA, CTSF, CTSS, CUL4A, CUX1, CXADR, CXCL11, CXCR2, DAB2, DAZAP2, DCAF11, DCAF6, DCK, DCLRE1A, DCN, DCTN5, DDN, DDO, DDX18, DDX19A, DDX21, DHCR24, DHX34, DIP2A, DKK2, DLX2, DMPK, DMXL2, DNAJA3, DNAJB6, DNAJC14, DNPEP, DNTT, DOCK7, DOK3, DPF1, DPM3, DPP7, DPPA2, DPPA3, DPYSL2, DPYSL4, DRP2, DTNBP1, DUOX1, DYNLRB1, EAF2, EAPP, EBNA1BP2, ECE1, ECSIT, EDARADD, EDEM2, EED, EHMT2, EIF2B2, EIF2B3, EIF3D, EIF3J, EIF3L, EIF4EBP1, EIF4G2, EMD, EMID1, EML4, EMP3, ENTPD2, EOLA1, EPHA1, EPHA3, ERBIN, ERCC8, EREG, ERMAP, ESYT2, ETNK2, ETV5, EVI5, EXOC1, EXOC6B, EXT2, F2RL1, F8, F9, FABP3, FABP5, FAF1, FAIM2, FAM124B, FAM32A, FAM76B, FANCB, FAS, FASN, FBL, FBLN5, FBXL5, FBXO3, FBXO44, FBXW2, FBXW7, FCN2, FDFT1, FEM1B, FER, FERMT2, FHOD1, FIZ1, FKBPL, FLII, FLNA, FLT3LG, FNDC5, FNTA, FNTB, FOSB, FOXA3, FSIP2, FTH1, FURIN, FXYD6, FZD5, FZD7, G6PD, GAD1, GAL3ST1, GALNT11, GAST, GATA5, GATAD2B, GBE1, GCA, GCC1, GCG, GCK, GCNT1, GDF9, GEMIN4, GEMIN5, GFER, GGA3, GHSR, GIPC1, GJA1, GJA3, GJB2, GJB6, GLB1, GLDC, GLRX2, GLYCTK, GNG2, GNL3L, GOT2, GP5, GPATCH8, GPC4, GPR143, GPR17, GPR50, GPSM2, GREM2, GRHPR, GRIA3, GRIK5, GRIN2C, GRK2, GRM1, GRM7, GSN, GSPT1, GSTM2, GSTM4, GTF2A1L, H2AC20, H2BC11, H3-3A, HBE1, HBP1, HCFC1, HDAC4, HDDC3, HELB, HERC1, HERC4, HESX1, HEY1, HIC1, HIF1AN, HK3, HLA-DOA, HLA-F, HMOX2, HNRNPH1, HNRNPH3, HNRNPU, HOOK2, HOXD10, HOXD13, HPCA, HPR, HPRT1, HRH2, HRH4, HSH2D, HTR1B, HTR2C, HTR3A, HTT, HYI, IDH1, IDUA, IFIT1, IFNA1, IFNA8, IFNAR2, IFT20, IGF1, IGFBP1, IGHMBP2, IL15RA, IL18BP, IL2, IL22RA2, IL25, IL4R, ILF2, ILF3, ILK, INO80C, INPP5A, INPP5K, INSRR, INTS1, IPO7, IPO9, IQCN, IRF7, ISG15, ITGA9, ITGAM, ITGB1, ITGB5, ITIH3, ITPKB, ITPRID2, ITSN1, IWS1, JUNB, KANK1, KATNA1, KATNB1, KCNA5, KCNE2, KCNG2, KCNG3, KCNH5, KCNJ2, KCNK1, KCNQ3, KCNQ4, KCNV2, KCTD5, KDM1A, KDM5A, KIAA0232, KIF2B, KIF5C, KIFC3, KIR2DL3, KIR2DS2, KIR2DS4, KITLG, KLC2, KLC4, KLF1, KLK10, KPNA6, KRI1, KRT20, LAMB3, LAMP2, LCMT1, LDLRAP1, LHX9, LPAR1, LPAR3, LRATD2, LRCH4, LRP2BP, LRPAP1, LRPPRC, LRRC18, LRRC8D, LUC7L, LUC7L2, LUC7L3, LYPLA1, M6PR, MAF1, MAFK, MAGEA1, MALT1, MAML3, MAMSTR, MAP1LC3A, MAP3K3, MAP3K5, MAP3K6, MAP3K7, MAP3K9, MAP4K4, MAP7D1, MAPK1IP1L, MAPK8, MAPT, MBD1, MBD2, MBD4, MBD6, MC2R, MC5R, MCF2L2, MCM10, MCM2, MECOM, MED11, MED13, MED13L, MED21, MED25, MED28, MEFV, METTL1, MGAT1, MGST2, MGST3, MID2, MITD1, MKNK1, MKNK2, MMP25, MNT, MRPS18B, MST1, MT1G, MT2A, MTCP1, MTF1, MTFR1, MTUS1, MXD1, MXD4, MYBBP1A, MYBL1, MYCN, MYH11, MYH4, MYLIP, MYO16, MYO5B, MYOG, MYOT, MYOZ1, MYPOP, N4BP3, NAA38, NAB2, NADK, NAGK, NAP1L1, NAT9, NBEA, NCAPD2, NCS1, NDOR1, NDUFA7, NDUFAF1, NDUFAF3, NDUFS1, NECAP1, NEK1, NEUROD1, NEXN, NFATC2IP, NFIL3, NFKB1, NFU1, NFX1, NFYA, NGFR, NHEJ1, NIPBL, NISCH, NKTR, NLN, NOC2L, NONO, NOSTRIN, NOTCH1, NPFFR1, NPM3, NPTX2, NR0B1, NR0B2, NR1D1, NR1H4, NR2C2AP, NRG2, NRSN1, NTN3, NTN4, NUF2, NUP107, NUP155, NUP62CL, NUP85, NUP88, NXF3, NXT2, OAT, OAZ2, ODF1, OGFOD2, OLIG2, ORMDL3, OS9, OSM, OSTM1, P2RY1, PAFAH1B3, PAIP2B, PAK3, PALB2, PALLD, PARK7, PARN, PARP10, PARP3, PAXIP1, PBRM1, PCBP3, PCDH7, PCDH8, PCGF2, PCLO, PCMT1, PCNP, PCSK1N, PCSK6, PCYT1A, PCYT1B, PDCD4, PDE6H, PDE9A, PDHB, PDIA4, PDIK1L, PDILT, PDZK1, PELI2, PEX13, PEX14, PEX5L, PEX7, PFDN4, PGGT1B, PGR, PI4K2A, PIAS2, PIGR, PIK3C3, PIK3CA, PIM3, PIN1, PIP4K2C, PIPOX, PITPNM2, PIWIL4, PKN1, PLA2G7, PLCB2, PLCB3, PLCD3, PLEKHB2, PLG, PLIN3, PLRG1, PLSCR3, PLTP, PLXND1, PMP22, PNKD, PNN, PNPLA2, POLD2, POLE2, POLR2A, POLR2D, POLR3C, POMC, POU2F3, POU3F1, POU4F1, PPIF, PPM1B, PPP1R10, PPP1R14A, PPP2CA, PPP2R2B, PRDM1, PRDM16, PRDX4, PRKAA1, PRKCSH, PRKDC, PRKX, PROZ, PRPF19, PRPF6, PRRX2, PRSS23, PRSS8, PRUNE1, PSMD7, PSME1, PTEN, PTGDS, PTHLH, PTMS, PTPN21, PTPRN, PTTG1IP, PUM1, PURB, QTRT1, RAB11A, RAB11FIP2, RAB15, RAB26, RAB33B, RAB4B, RABGGTB, RABL2B, RAC2, RACGAP1, RAD21, RALA, RALGDS, RANBP1, RANBP2, RAP1B, RAPGEF5, RASGEF1C, RASGRP4, RASSF2, RASSF8, RBBP6, RBBP9, RBM11, RCAN1, RETREG2, RFC5, RGR, RGS19, RGS9BP, RHAG, RHEBL1, RHO, RHOC, RHPN2, RIC8B, RIMS1, RIN3, RIOK1, RLIM, RNF8, ROS1, RPA4, RPL29, RPL38, RPL7A, RPP40, RPS2, RPS20, RPS26, RPS3A, RPS6KB2, RPS7, RPS8, RRAD, RRAGC, RRAGD, RRAS, RRP1B, RSBN1, RTKN, SAA4, SAE1, SAFB2, SAG, SCAMP5, SCGN, SCN8A, SCNN1B, SCTR, SCYL3, SDC2, SDC3, SDC4, SEC24C, SEC61A1, SEC63, SECISBP2, SENP6, SERBP1, SERP1, SERPINB2, SERPINF2, SERPINH1, SERTAD2, SESN2, SFN, SFTPA1, SGCA, SGCG, SGMS1, SGTB, SH3BP1, SHANK1, SHE, SHF, SHH, SHOC2, SIGLEC1, SIGLEC14, SIGMAR1, SIK3, SIRAL1, SIX1, SIX5, SIX6, SKA1, SLA, SLAMF1, SLBP, SLC1A5, SLC22A11, SLC25A20, SLC30A3, SLC40A1, SLC4A2, SLC9A2, SLPI, SMC2, SMYD1, SNRPD1, SNRPG, SNTB2, SNTG2, SOCS5, SOD2, SOD3, SOX17, SP140, SP4, SPAG4, SPARC, SPG21, SPI1, SPINK7, SPOP, SPRY1, SPTB, SRF, SRRM2, SRY, SSB, SSR4, ST6GALNAC2, STAC3, STAT2, STAT4, STAU2, STIM1, STMN1, STUB1, SUMO2, SUMO3, SUPV3L1, SV2A, SYK, SYN2, SYNE2, SYNJ2, TACO1, TACR3, TAF9, TAPBP, TBPL1, TCEA1, TCF12, TCF20, TCF4, TCF7L1, TEDC2, TEKT4, TERF1, TFAP2A, TFG, TFRC, TGFB2, TGFB3, THEM4, THNSL2, THOC7, TIAM1, TIAM2, TIMM13, TIMM17A, TIMM8A, TIRAP, TJAP1, TLE2, TM4SF1, TMED2, TMEM62, TMEM8B, TMOD1, TMPRSS3, TMSB4Y, TNFRSF10A, TNFRSF14, TNFRSF18, TNFSF18, TNFSF8, TNIP2, TNNI1, TNPO1, TNPO2, TOE1, TOMM34, TP53AIP1, TPI1, TPM1, TPPP, TRAFD1, TRAK2, TRAT1, TRDN, TREM2, TRIB1, TRIM11, TRIM16, TRIM3, TRIM39, TRIM46, TRIM69, TRIM8, TRIO, TRPM2, TRPT1, TRPV6, TSEN2, TSHR, TSPYL1, TSSK1B, TSSK2, TST, TTN, TTR, TUBGCP2, TUBGCP3, TWIST1, TXNDC11, TYROBP, UBAC2, UBASH3A, UBE2D1, UBE2D2, UBE2R2, UBR2, UBXN2B, UBXN4, UCHL3, UGGT2, ULK2, UNC5C, UPF3B, URGCP, USP13, VAV2, VCAN, VCP, VDAC2, VEGFA, VEGFB, VIPR1, VPREB1, VPS33A, VSTM2L, VTN, WAS, WBP2, WDR18, WDR74, WDR77, WEE1, WNT3, WWOX, WWTR1, XAF1, XBP1, XPA, XRN2, ZBED1, ZBTB22, ZBTB3, ZBTB44, ZCCHC7, ZFP91, ZFPL1, ZHX2, ZIC3, ZNF136, ZNF239, ZNF335, ZNF350, ZNF484, ZNF518A, ZNF609, ZNF638, ZNF653, ZNF670, ZNF804A, ZRANB1, ZZEF1
Column: 12859_2017_1969_MOESM2_ESM.xls-Sheet1-Unnamed_9
Caption: Table 3. The precision, recall and F-measure of CPL algorithm based on RGFSN are 0.3**2**  PredictedComplex.xls is the prediction results of CPL algorithm based on RGFSN. (XLS 622 kb)

Paper: PMC5751769 (part 4 of 10)
